Paper: PMC11157435
Gene lists read by software from the paper's tables and supplementary files (Rummagene). Names were converted to human gene symbols, whatever the organism studied; row order is not kept.

Column: Table3.xls-Module_19-Genes
Genes (13): HERC1, ACTG1, TYRO3, MEGF11, PPM1L, SYT8, RBP3, SSC5D, COL23A1, HBE1, LGR4, HERC2, RAMP3

Column: Table3.xls-Module_20-Genes
Genes (12): DECR2, SIPA1L3, ADAMTS16, RBM3, GRIN2D, EFNA5, ADARB2, USP11, ALKBH3, ZNF770, TSNARE1, KRT27
